Paper: PMC6606959
Source: Rummagene, which extracts columns of genes from supplementary tables. Genes are given as human symbols even where the study used another organism, and not in the table's order.

Column: main.nxml--Protein
Caption: each of the 19 proteins and also the clinical used biomarkers CA19–9 and CA72–4 (**Table 3**)  Serum protein biomarkers identified by elastic-net logistic regression (ENLR) for gastric cancer diagnosisMMP1IL7CA9CDCP1ZBTB17DDAH1FLI1MSLNCEACAM5KAZALD1CCL20SCFPPIATGF alphaHMOX1MMP10APBB1IPIGF1ADAMTS15CEAaCA19–9bCA72–4c
Genes (17): GSAP, TNFRSF19, ZBTB16, CPE, OMG, CBL, GPNMB, MOG, XPNPEP2, SIGLEC6, BOC, TNFSF12, FASLG, BCR, PROK1, GFRA2, IL33

Column: main.nxml--Short_name
Genes (18): PPIA, MMP1, MSLN, CCL20, FLI1, APBB1IP, CA9, IL7, KITLG, MMP10, ZBTB17, ADAMTS15, CEACAM5, DDAH1, KAZALD1, HMOX1, IGF1, CDCP1

Column: mmc1.docx-1-Name
Caption: Supplementary material
Genes (402): IL18R1, HMOX1, APP, CDK4, RGS8, TRADD, ERBB4, MIF, PLK1, HS3ST3B1, ATM, PROK1, SEZ6L2, LRRN1, LY9, PTPN11, AMIGO2, DNAJB1, IL17RB, TSC1, MITF, CSF1, TNKS, S100A4, IL24, BDNF, IL10, EIF2AK3, SOD2, SCAMP3, PTEN, IL10RA, IL7, SIRT2, CDCP1, PPP2CA, FLT4, CD6, KLK11, SOS2, GCNT1, CSF3, LIFR, BCL2, DKKL1, CD207, PAK1, CXCL10, GDNF, FOXC2, CRK, ERBB3, ARTN, TDRKH, NOG, LGALS7, SIGLEC6, FOXO3, FGF19, BAX, CD74, MAPK7, PDGFRB, CTNNB1, GPX1, HPN, IGSF3, STAT5A, ARSB, NTRK2, RPS6KA1, NRTN, CD5, PREB, ZBTB16, ATR, NFKBIE, TNFRSF10A, CDH3, IGFBP3, CASP9, CCL20, FGF23, CCL19, PRKACA, GFRA2, SEMA4C, CXCL13, CCL23, LTA, CD274, WASF1, DCTN2, CCNE1, GSK3B, IL33, LRP6, CCND1, EPHA2, SOD1, GSAP, BCR, BOC, ITGB3, PLCG1, NOTCH1, HS6ST1, BAD, TP53, MET, SOX9, SDC1, CHEK1, KLK13, MAP2K6, TNFRSF9, AURKB, TSC2, CFC1, FAS, FASLG, MUC16, IL6, XIAP, HDAC4, IL17A, SERPINE1, PITX2, AGR3, CCNB2, IRAG2, SEZ6L, FLT3, SIGLEC10, SHH, VAMP5, MRC2, TNFRSF10B, CCL11, ADAM8, SULT2A1, CXCL1, CCNB1, BMP7, GRB2, CPXM1, CCN4, CXCL9, NFATC1, EP300, LEP, METAP1D, CCL2, FOS, CD48, GKN1, ID2, TACSTD2, KIT, PDK1, NCLN, TYRO3, MOG, KAZALD1, TXLNA, IL20, PSEN1, NPM1, GZMH, S100A11, DLL1, IL4, CDK2, TNFSF13, NTRK1, PFKM, GSTP1, TCL1B, HIF1A, F2R, ERCC2, AR, BRAF, APC, TNFRSF6B, TGFB2, LYPD3, CDH1, CA9, OMG, TEK, IL17C, TSLP, IL15RA, LYAR, WNT9A, MIA, NECTIN4, CDNF, LYPD1, TACC3, MSH2, MAPK14, PODXL2, CCL25, MAP2K1, ITGAV, GALNT2, CXCL8, TNFSF14, PDGFRA, GH2, TWIST1, CD24, ATG4A, NKX3-1, STX16, CDC25B, MAPK13, SNCA, ARHGAP1, NECTIN1, NINJ1, TP63, CBL, BIRC5, CX3CL1, MAPK8, PCDH17, ANXA1, IGF2, FCRLB, KLK12, CDKN1A, ID1, CD27, ABL1, SKAP1, PIK3R1, NTRK3, EGF, CCL28, EIF4B, TNFSF11, TCL1A, CDKN2A, BID, IL20RA, CST5, EPHA1, APBB1IP, TNFSF12, IL10RB, MAP2K2, WFDC2, ADA, PAK4, ESM1, IGF1, HMGA2, GPC1, CD160, ARHGEF12, CASP3, IKBKB, SIRT1, BCL6, GATA3, ADAMTS15, VEGFD, XPNPEP2, RET, PTK2, CXCL11, FADD, CAMKK1, SFN, AXIN1, SNAI1, FGF21, OSM, IL2RB, MDM2, ICOSLG, GADD45A, TNFRSF11B, CRX, CEACAM5, IKBKG, CHUK, DCBLD2, TFPI2, MLST8, PRDX6, MSLN, STX6, CEACAM1, SLAMF8, SPI1, CPE, MTOR, NOS3, HGF, SRC, STAT3, RSPO3, PDGFB, HDAC8, FGFBP1, ENTPD6, GPNMB, IL6R, FGF5, LEF1, MAPK12, ZBTB17, TNF, AKT1, PPIA, TGFBR1, AKT2, CD70, CD244, IL12B, DNER, CASP8, CCN1, ITGB5, CAV2, LYN, PRKAA1, THY1, NFKBIA, MAPK3, CD40, BCL2L11, PTGS2, CHEK2, CTSV, STAMBP, CXCL6, MAPK9, MEN1, TLR3, PPY, RUNX1, OPTC, SLITRK6, SLAMF1, TAFA5, NCOR1, TNFRSF4, KDR, DCC, ERBB2, BRCA1, IQGAP2, MMP1, CRNN, CLSTN3, IL13, GZMB, SORCS2, PTK2B, FLI1, MMP10, WIF1, BGN, SULT1A1, E2F4, SLITRK2, FURIN, ITGB1, BCL2L1, TNFRSF19, CXCL17, CAV1, IL5, CDKN1B, IL22RA1, PRKAA2, CRISP2, COL4A1, INSR, NFKB1, PODXL, WNT2, STAT5B, DDAH1, IGF1R, VIM, WASF3, LIF, VEGFA, CXCL5, ITGA1, SPARC, IL2, GCG, JUN, PRKCA, IL18

Column: mmc1.docx-2-Name
Caption: Supplementary material
Genes (180): VEGFD, CCL11, OMG, TNFRSF9, LYN, ESM1, CCN4, LIFR, VEGFA, ABL1, CCL20, CCL7, GALNT2, IL22RA1, MAP2K6, CRNN, IL33, WIF1, S100A4, ANXA1, HS3ST3B1, IL6, HGF, TDRKH, PCDH17, IRAG2, ITGB5, IL15RA, IL17RB, FOLR3, ARHGAP1, ERBB3, MSLN, LY9, CD5, FLI1, KLK11, VAMP5, CRISP2, BOC, KDR, TNFSF10, CDCP1, LTA, PREB, CDNF, SORCS2, MMP1, ICOSLG, CXCL9, CD244, ATG4A, ARSB, TXLNA, STX6, ZBTB16, CFC1, ERBB2, GZMB, CD48, AGR3, CXCL1, LYPD3, SPARC, TCL1A, GCNT1, IQGAP2, APBB1IP, TACC3, ERBB4, PAK4, PROK1, XPNPEP2, IL10RB, HS6ST1, GFRA2, TP53, DNAJB1, TNFRSF10A, ADAM8, CLSTN3, CCL2, SEZ6L2, MRC2, GH2, CSF1, GCG, NECTIN4, S100A12, CEACAM5, PODXL, COL4A1, GPC1, BCR, TNFSF13, WASF1, RET, CASP8, OSM, GPNMB, CD6, ZBTB17, MIA, AXIN1, TFPI2, NFKBIE, CD70, CAMKK1, ENTPD6, ADAMTS15, SCAMP3, CXCL5, FADD, KITLG, SLAMF8, LIF, MMP10, PFKM, CPE, SLAMF1, IL17A, NFATC1, CXCL6, CPXM1, EPHA2, LGALS7, SIGLEC6, CX3CL1, FGF19, SULT2A1, KAZALD1, S100A11, IL24, CTSV, ADA, TLR3, CXCL11, TNFSF12, DNER, TNFRSF4, CCN1, EGF, CCL28, NINJ1, TNFSF11, CDKN1A, CBL, CXCL17, PODXL2, JUN, CD274, IL18, PRDX6, IGSF3, AMIGO2, CD40, FASLG, CXCL10, CST5, FLT4, CXCL8, SLITRK6, CA9, PPY, SEMA4C, STAMBP, WASF3, GDNF, GKN1, DCBLD2, CCL4, TNFRSF6B, CD27, FURIN, SIGLEC10, CEACAM1, CD160, IGF1R, AR, TNFRSF11B

Column: mmc1.docx-4-Name
Caption: Supplementary material
Genes (137): IL6, KDR, TNFSF10, ABL1, SIRT2, TYRO3, LGALS7, TFPI2, TNFRSF19, TNFRSF6B, LTA, NOS3, IL6R, TCL1A, NPM1, CEACAM1, NTRK2, CRISP2, IKBKG, SEZ6L, HIF1A, CSF3, IL17RB, IL18R1, IGFBP3, CDH3, TAFA5, TNFSF11, BRAF, ZBTB16, FASLG, KITLG, HS3ST3B1, ARHGEF12, STX16, TACSTD2, GH2, EIF4B, LRRN1, CCL25, LEP, GALNT2, CD274, PTPN11, METAP1D, CCN4, HMOX1, APP, CRX, ADAMTS15, NOTCH1, GKN1, FOXO3, IL12B, CCL2, TRADD, TNFRSF10A, HGF, CD48, ERBB3, LYPD3, TSC1, CD160, SORCS2, SPI1, TLR3, DKKL1, GFRA2, CD5, MOG, VEGFA, MUC16, ITGAV, CAV1, CX3CL1, CD244, PODXL2, CD6, CST5, HPN, DLL1, CDNF, PDGFB, VAMP5, FGFBP1, CBL, CCL28, ANXA1, THY1, CCN1, MIA, BIRC5, CFC1, FGF19, PODXL, OPTC, BCR, IGF1R, ERBB4, LYN, ITGA1, WFDC2, CDKN1B, CDKN1A, IL10RB, IGF2, CXCL17, ITGB5, WIF1, CTSV, IGF1, WASF1, F2R, XPNPEP2, CD70, CCL11, SIGLEC6, VIM, GPNMB, DNER, CAV2, FCRLB, TDRKH, ICOSLG, XIAP, TNFSF12, IL17A, ERBB2, BGN, TXLNA, OMG, RET, ESM1, CCL23, KLK12, SLITRK2, KLK11
